Gene lists read by software from the paper's tables and supplementary files (Rummagene). Names were converted to human gene symbols, whatever the organism studied; row order is not kept.

Genes (20): MC3R AMIGO3 SEC23IP URGCP MARVELD3 DLG3 LHFPL5 SEC24B PRKG1 GPR176 SLITRK6 KLF15 GATA1 PTGDS HOXA10 EIF3A PCNX3 GPN2 NAV1 PCBP3
Column: 41598_2020_69822_MOESM2_ESM.xlsx-Table_S3-Unnamed_8
Caption: 1. We included 9 independent human fetuses gestational age (GA) week 12–17) (Supplementary Table **S1**)  Supplementary Tables

Paper: PMC7395765
